Gene lists read by software from the paper's tables and supplementary files (Rummagene). Names were converted to human gene symbols, whatever the organism studied; row order is not kept.

Genes (19): PSMA1, PSMG4, PSMA4, PSMB4, PSMA5, PSMG3, PSMB1, PSMB7, PSMG1, POMP, PSMA7, PSMA2, PSMB2, PSMB3, PSMA6, PSMG2, PSMB6, PSMB5, PSMA3
Column: 41594_2024_1268_MOESM13_ESM.xlsx-Gibson_Assembly_Primer-Gene_Name

Paper: PMC11327110
